Source: Rummagene, which extracts columns of genes from supplementary tables. Genes are given as human symbols even where the study used another organism, and not in the table's order.

Genes (8): ATF4, ATF6, CCL2, GAPDH, HMOX1, HSPA5, IL6, NQO1
Column: BMRI2022-8121124.nxml--Gene
Caption: in a Thermal Cycler Dice Real Time System III (TaKaRa). Primers are shown in **Table 1**  List of primers used in this studyHO-1NQO1ATF4ATF6GRP78TNF-αIL-6MCP-1CXCL15GAPDH

Paper: PMC8898811
